Gene lists read by software from the paper's tables and supplementary files (Rummagene). Names were converted to human gene symbols, whatever the organism studied; row order is not kept.

Genes (718): MLH1, SLU7, SP5, RAVER1, TNFSF11, CAPN5, SLC5A1, CHST4, FANK1, DENND2D, NUMBL, ORC5, TRIM8, LOX, GBA1, SP6, MLH3, GTF2I, NDUFS1, COX8A, XPNPEP3, CYP2B6, XIAP, ITPKA, MYOM2, FANCC, PRSS12, WNT1, UGT1A8, RPL41, GFI1B, ZNF221, PTGES3, HSD17B1, IL2RA, LPL, IL23A, DDX42, TGFB1I1, MINK1, DCTN1, RO60, PRDX5, PIGU, HIVEP2, MALT1, SFPQ, NF2, GNG5, POLR3G, MYO1B, VAMP5, DUSP23, PTGDS, APOF, TNNT1, SEPTIN5, RAX2, RBFOX1, LYST, F5, NPPA, PITRM1, NCOA4, G6PC1, SAA1, USP39, PSMA4, FGFR1, GNA15, GM2A, REPS1, TRAPPC4, IL21, IKBKG, GRM4, PNLIP, HS6ST1, TMEM161A, RPS14, SYNE1, FBLN5, GDNF, CASP4, TGM5, TAT, PEX1, HS3ST3A1, EML4, ITGA8, PTPRU, MYF6, PARK7, B3GNT2, FGF17, PAPOLG, IGFBP3, ATR, MSH6, NOL12, CTNNA1, SEC22C, CLTC, PLA2G5, RPL37, ITGB4, TP73, OPTN, SPTLC2, WASHC5, RUSC2, ZNF622, IL2RB, PANK4, FBXO6, SDHC, PTPRJ, UQCC2, NEK8, ITGB7, DPP4, RCN3, POP4, OLFM4, FXYD6, HMGB4, SUZ12, RFXANK, PAH, HEMK2, RGS19, NFASC, COL18A1, JAG2, CPT2, IL12RB2, F13B, RUSC1, RANBP2, KIR3DL1, CAV1, PCDH8, SKOR2, KLF12, PEX11B, SRBD1, BRCA2, SULT2B1, FOXP1, F11R, NPHP4, STAMBPL1, TGFB2, IQCB1, H2AC21, MLLT3, TRAP1, RSPRY1, GATM, GMPPA, SLC12A2, PLEKHA4, LCORL, LMNA, UGT1A10, TMEM214, VPS33A, TRIM21, VEZF1, NCAPD2, MT-ND1, HINT1, C2, PTHLH, ETV1, NCAM2, KCNJ2, SMPD1, CLPB, TPR, RPGRIP1L, PER3, RAD51B, GRM8, PKLR, CCN6, HNF1A, PDLIM2, DDR2, TRIM27, MIER1, NRAS, NDUFAF5, TOMM34, RAPSN, SCGN, RER1, GALT, TRIM65, SPAG7, BAP1, MAD2L1, RAPH1, ROS1, FBN1, SEC24D, FGF5, MTFR1, COX7C, SLC22A5, FLNA, HTR1A, VKORC1, STAT4, GPATCH4, FLNB, TRPC4AP, SLITRK1, ENTPD2, HK1, SLC3A2, CAV3, RAB11FIP5, FGF10, SOST, SERPINA5, RNPEP, PLA2G3, EGF, JAK2, SNF8, SERINC2, PAPPA, SLA, TMEM39A, GRIN2A, PPBP, NOG, UNC119, UGT1A4, CXCR4, KHK, DUSP14, TNPO3, TFF1, PIGT, PNPLA3, TTC21B, HSPD1, PVR, DLL3, GRK6, IDH3B, ITLN2, RBMS3, HAND2, SIAE, PRICKLE1, RPS17, KLRD1, RELN, KARS1, MTAP, NBN, ZSCAN22, STAU1, NDUFA2, KALRN, UBAC2, PAX2, PRMT8, PRPF6, RFPL4B, MCCC1, TPP1, PDE7A, RRAGC, ERLIN2, HSD3B7, SCARB1, ELN, RPGRIP1, VPS37C, ICE2, STAMBP, SLCO4A1, RB1, XYLB, PLCG2, RABGGTB, PILRA, FBXO17, FBLN7, PDE4A, QPRT, FGA, USH1C, NOS1, DACH1, GLS2, CD33, PRODH, PDGFRA, TWIST1, MUTYH, CABLES1, SP4, ITCH, COMP, IRF6, TACR2, MME, NECAP1, FAM161A, CAPN3, SLC6A8, NRIP3, SLC7A11, HMBS, C4B, NPTN, SURF4, RPS20, MDH1, DIP2B, IGSF21, MYO7A, PHF20, MORN1, ITGB6, IL2RG, LAMC2, COXFA4L2, TTLL1, CYP2C9, TYK2, RSBN1, LAMA3, OPRM1, TSPAN14, CEP89, POMT2, GOLGA5, DYNLRB2, MNT, FGB, IL15RA, VIPAS39, HRAS, SERBP1, KLK6, MRPL24, TAP1, JAM2, MANEA, HLA-B, KIAA2013, NOTCH3, SLC2A3, CDCP1, FAN1, ZNF337, MMP1, NMNAT1, PNMA1, RUNX1, TBK1, KRAS, FGFR2, GDF5, KCNJ8, ZMYM4, CEL, ZNF507, PTPMT1, PNMA5, PTTG1, MYO15B, TFG, NPHP1, RPS6KA4, CD44, MACO1, F2RL1, TP63, SNRNP200, GPR158, CDKAL1, TKTL1, GNA11, RNF123, WDR89, GRID2IP, KCNV2, ELK4, INPP5E, ERCC2, PALB2, DCAF8, EIF2AK4, SLC18A1, TMX2, NRXN1, GAA, ECSIT, PSAP, ZMYM1, IL20RB, MYC, RGS14, GLB1, CYP17A1, IL2, NLRP1, THPO, SDHD, TAF6L, UQCR10, RPS24, GPR25, FLAD1, RAPGEF5, SERTAD4, MC1R, LZTS1, CYB5A, CRYAB, SELP, NEFH, COPE, UXS1, TTC8, LSAMP, ETV6, HTR5A, RTN3, IL13, IRF8, TGM1, FBXL18, LPP, PRKDC, IFT46, NTRK1, STXBP3, FDFT1, COX7A2, TARDBP, PTGFR, PLEKHM1, MT-ND2, P3H2, SDSL, FZD7, YIPF5, KANSL1, IGSF10, RP9, MRE11, LPA, ETNK1, ZNF408, ZIC1, LDHB, PAX8, ITGA1, BIRC3, KRT14, RPGR, IL18RAP, GJA3, WNK1, HSF2, ITGAL, PRPF8, UGT1A1, HTRA1, SMPD3, GP6, PCK1, PPFIA3, MFAP2, NFKBIA, PARVB, TGFBR2, DAP3, ITGAX, INPP5D, TGFBR3, KNTC1, NRG3, PMS1, F12, LRP1, HIP1, TOMM7, GTF3A, SHARPIN, MSH2, CYTH4, LIMK1, TAF5, PPP2R5E, SRR, MSL1, GPN3, STRADA, RFC2, SELL, LIPT1, IL7R, TRPS1, KIF7, USH1G, LRATD2, PEX14, PLCB3, GMPPB, GTF3C5, SOWAHC, TMEM256, PLPPR2, GRM3, PPARG, EIF3G, TRIM24, KCNV1, OFD1, PCGF2, ITGAM, SARS2, SRSF9, LCA5, LRP5, SF1, SWSAP1, GIMAP2, MT-ND6, TYMS, GTF2H3, VIP, TRAF6, PCGF6, CLU, IL23R, HAVCR2, JMJD1C, MYH7B, STX1B, RPS27L, CSAD, IFT172, RPS26, SETD1A, KIT, RAB3GAP1, UGT1A5, ENSA, FAP, MON1A, SMAD4, F8, CREB1, CELF2, GNA14, VAMP1, MITF, GPBP1, TUBGCP6, PYDC1, MECP2, GALNT11, GALE, STX1A, IPO13, PPP2R2B, TBP, PNPLA1, SLC43A3, SLC30A2, PEX2, THBS3, KCTD17, PSEN1, RFXAP, NR1H3, NPY, PLCD3, PIPOX, PATL1, VAV3, PILRB, CERS5, PEX19, SRPK3, NCAN, SCAPER, LZTFL1, DSP, UFSP2, GRAMD2B, PTEN, SNAP29, GALK1, TNS4, UGT1A9, VSNL1, NDUFS3, KCNAB2, ZFPM2, SLC27A6, COL2A1, SLC30A4, IGF2R, NAT2, NPM1, PTPRG, LIPG, UNC13B, TOP3B, NAV1, SOX2, TCF7L2, LILRB1, SH2D1A, IKZF1, SH2B3, PDCD6, PDGFRB, EIF2B5, TOX3, TSC1, ZSWIM8, CCND1, SMAD6, CCNDBP1, PIP5K1A, HEXA, MED24, TNC, PRSS23, GULP1, LRIT2, OPRL1, VWA1, PROCR, PGAP4, SLAMF6, TMED9, TRIP11, L3MBTL2, IGFBP4, SESN1, PICALM, PRKD1, SFRP2, HTRA2, CEBPA, RARA, DNAJB11, NOSTRIN, EMILIN1, TCTN1, TSC2, NR3C2, TRIM46, LMNB2, UPF2, TRIM33, RNASET2, ENTR1, RASGRF1, SNTG1, SLC22A2, SORCS1, SERPINB6, HCN3, STX4, UGT1A7, LRRTM2, GALC, CYBB, SLC6A3, PRIM1, NISCH, IKZF3, SUPT7L, TTR, KNG1, PPARGC1A, MIP, ZNF451, SHC2, RIT1, FAM13A, DNAAF4, FOXR1, FAM76B, PER2, VPS41, BMP2, ATM, COL4A6, RAB3IL1, NOD2, TLR1, PIK3CD, DCK, HSD3B1, MLX, DYSF, STRN4, MRPL23, MTCH2, ST6GALNAC3, IFT81, ZC3H3, VIPR1
Column: MGG3-8-e1456-s001.xlsx-Table_S3-Unnamed_6
Caption: internal control. The primer sequences used in the qRT‐PCR assay are listed in Table **S17**  Table S1‐S18  Click here for additional data file

Genes (593): UBE2Z, ITSN2, CNNM3, HNMT, FBXW2, TUBGCP4, MTX3, TMEM161A, L3MBTL2, DAG1, TSPAN12, GDF9, IRF8, MPZ, FADD, PRSS21, SORBS2, GBP1, TIGD5, NRAS, PEX10, IFT172, KLK11, PPP1R13L, NPM1, HNRNPK, GNPDA1, SNAP29, NUDT12, ECSIT, PTDSS1, TYW5, PDGFRA, IPCEF1, NANOS1, FAM3A, RFXAP, SMPD1, NDUFA6, PALB2, UQCR10, TRIM21, STX4, TENM3, PARK7, PLCE1, VWF, SFRP4, NOSTRIN, RAF1, MICALL1, SURF4, TICAM1, RER1, SH3BGR, ATR, SLC39A11, HPGDS, MPL, NDUFA13, VSX2, TNS1, GTF2H3, NONO, PEX16, PTPN11, FGFR2, STXBP3, PRKN, TLR10, ZNF337, TRPM4, PINK1, STAT4, TCF20, SMAD4, CLTC, DES, LMNA, ITGAX, FGF8, RERE, SMARCA5, IL6, DNM2, LILRB1, RELT, UBE2R2, CAV3, WNT3A, USH1C, SLC6A3, PIK3CA, ITGB6, SPG7, PKIG, DGKD, F8, SIGIRR, MAP3K14, UGT1A1, ENTPD8, TOMM34, TRPC4AP, PTPN22, NDUFS1, CD28, LZTFL1, PLS3, GBA1, LDHB, SAP25, SLCO1A2, NTRK3, PLCB3, NOC3L, PRSS23, MTA3, MRPL40, MLH3, NOS1AP, MYLIP, GNG7, YTHDC1, UGT1A8, TMEM237, COP1, GOLIM4, RPS20, GOLGA5, GMPPA, TAP2, NUP42, IL7R, MDH1, CD40, TWIST2, STAT5B, HSD17B6, PDGFB, SRSF6, COL18A1, PARVB, MC1R, PEX26, INS, IGFBP5, GTF3A, GRM4, FAM76B, COL9A1, GAA, POU2F1, TRAPPC4, HNF1A, SAA2, SYT7, DLX1, REV3L, OMA1, HSF2, PAX2, ODAD1, TGFBR1, WDR73, KCNH4, UXS1, RP9, FBXL17, PDZD4, MRE11, ERCC2, ITGB7, GPATCH4, ITPR3, DBN1, RASIP1, ENPP6, QRSL1, ZNF280A, P2RX4, MAD2L1, LIPT1, PLEKHA7, MTMR9, EFNA3, OPRL1, PTGES3, PMS1, JAK3, NAT2, EML4, PAX3, GRM2, RHPN2, PPIL1, RET, EIF2AK4, EXOSC8, PTPRJ, RRM1, CERS2, SHC2, BTBD3, CSTB, SLC12A4, MT-ND2, DYNLT2B, JMJD8, MYBPC1, RHAG, MYO7A, NR1H3, RNF41, CCDC86, USH1G, POP4, ELK4, TARDBP, FGFR1, COL4A2, SLC7A11, KCNN3, SLC30A4, MRS2, ZPBP2, HIVEP2, OFD1, STC2, NPNT, SCN1A, RARB, RCN3, COL6A2, HPCAL4, VCP, XYLB, GNAS, KCNJ11, EGFR, ZKSCAN5, TGFB1I1, LCA5, GHRL, SGSM2, TRAF6, F13A1, PPRC1, HNF4A, NUCB2, H2AC18, DRC4, MSH2, UBLCP1, RPS6KA4, HSPD1, FBLN1, LRRC7, NUMA1, SFPQ, RANBP2, HTRA1, LMCD1, ROR1, FADS1, RPS26, PEX2, IMMP1L, SENP1, GOLPH3, PLCD3, F9, MTERF3, SERPING1, C3, IL4, PILRB, ICAM1, MLH1, PSMA4, MIP, PEX12, TAOK1, PLG, TPM4, POLN, TEN1, TOM1L2, PRPF8, CFHR3, GDNF, THPO, VAMP1, NRCAM, LDLR, HECW1, SCAMP2, IL2RG, LRRC46, ZNF512B, VSIG2, PRNP, MED30, UGT1A4, MYC, LILRB2, SF1, TINAGL1, LIPC, LAMA5, HAVCR2, THG1L, HELZ2, XIAP, GJD2, NDRG1, KALRN, ITM2B, NEK8, TYK2, GGCX, PSMG4, RUNX1, SCGN, PPCDC, SRSF9, PDZD2, TRIM29, GYG1, SRRM1, H6PD, PSMD6, RELL2, MSH6, TOMM40, PTPRU, UNKL, GLB1, IL23R, NFS1, CXCR4, PYCARD, PDE7A, RASGRF1, SNRNP70, PLXNA2, SNRNP200, FGG, COMT, KRAS, PIK3R1, GPRIN1, TUB, PICALM, NIPBL, MT-ND1, GTF3C5, ZNF233, MON1A, LACC1, SPECC1L, ITCH, PTPN1, KIR3DL1, IL23A, NOG, PKP1, LRATD2, GPT, AFG2B, SERPINB8, GBE1, MEIS2, NPY1R, DNAJB11, SACM1L, PLXDC2, NOD2, SERPINA12, KIF23, PSEN1, PAN2, FGB, IL2RA, RAI1, UBP1, VASP, SCMH1, PRMT8, HSPG2, PYGO2, NDUFA12, RFC1, LIMK1, GUCY1A2, KAT8, POMC, VIP, MORF4L1, TAP1, PIK3CD, TYR, UGT1A5, OPRD1, LCT, TBP, PBK, CDKN2D, UBQLN4, STARD3, PSMB10, GNA15, VAMP8, RIC3, KCTD1, SMPD3, PDGFRB, DCTN2, DNMT3L, TTLL5, PPM1K, ITGAM, NOCT, SMAD7, PPOX, MUTYH, TMX2, STAP1, FRAS1, IKBKG, NDUFS2, KLRD1, ICE2, ZNF670, C4A, NOSIP, RBM22, IYD, NTRK1, MIER1, ZFP41, TMBIM6, MECOM, COPE, FGA, ZNF23, RPS6KA3, HOXA7, NUMBL, PRKAA1, CSF3R, TMEM25, SLC12A5, SRGAP2, KNSTRN, PIK3CB, NEB, SERPINE2, FCHO1, WDR82, DIAPH1, NPPB, RPS19, HEXA, INPP5D, TFCP2L1, CELF4, PPP2R5D, PLEKHF2, HTR5A, FAP, TGFBR2, SPDEF, TRIM27, RFLNA, KIF15, ETV6, STRADA, EFNA1, FOS, TSPAN14, TPST2, MAB21L1, FHIT, NCAM1, PMS2, FUS, DGKA, IL2, IL21, CXCR5, INTS7, MEA1, NPHP3, STXBP4, SURF2, UGT1A9, CPNE1, GALK1, RPGRIP1, EIPR1, SLITRK1, NF2, CEBPA, RAD51B, PIGU, PEF1, LTF, NPHP1, RAD50, CYP17A1, FANCD2, TFE3, LHPP, DMD, MED24, LACTB2, TSHZ3, PYGM, PHGDH, FLAD1, MCCC2, SLC5A1, SMR3B, SEC24D, THBS3, RPGR, RTF1, MECP2, SIN3B, RBBP8, TERF2IP, WNK1, HCN3, NDUFAF1, DIPK1A, INTS12, PTPMT1, MNAT1, KLHL41, PPARG, COX8A, RHOBTB3, STAMBP, UNC13B, MSL1, BMP4, IGFBP4, HMGB4, TAF6L, TTC8, PTGFR, SNTA1, TNS4, GPX1, RPS17, TACC2, TSPAN18, FBN1, PRL, SERINC2, RAB3GAP2, GPR26, VPS16, RGS19, RUSC1, FDPS, MITF, PER3, TRIM33, MSH4, MAPKAPK5, TFDP1, GRK6, SLAMF7, EIF3H, TGFB1, HSPB7, SPOCK1, PTPRH, CRACD, PCK2, TRAPPC11, OLFM4, RABGGTB, PTPN2, ETNK1, PRIM2, ZSWIM8, MT-ND3, TRIM24, PLA2G3, SELL
Column: MGG3-8-e1456-s001.xlsx-Table_S3-Unnamed_7
Caption: internal control. The primer sequences used in the qRT‐PCR assay are listed in Table **S17**  Table S1‐S18  Click here for additional data file

Genes (502): P2RY12, MRE11, PTGFR, FGB, PTPN2, TMED4, PSRC1, NTRK1, MUS81, CTRC, STAT4, TGFBR2, SYT4, ICAM5, FAT1, GOLPH3L, PMP22, HINFP, SPECC1L, PDE4A, RSBN1, GRM7, TENM3, LILRB1, RPS28, UNC119, POU6F1, PVR, LIPT1, SH2B1, INPP5E, STC2, UGT8, TRIM25, FGA, MSL1, TFEB, KPTN, PCBD2, TIGD5, SNAPC1, RPGR, FGFR1, NAT2, LITAF, PF4, COL12A1, OPRL1, RPL26L1, PDGFB, HOMER2, PPOX, RNF7, NAV1, UPK3A, ERAP1, PEX5, NTRK2, C4A, UGT1A8, EYA3, LIG4, TRIM55, NDUFS3, LSAMP, IL2RG, GIP, GATAD2A, HNRNPA1, THG1L, SUFU, GALE, PMS2, FCHO1, C4B, IL2RB, COL9A2, CD84, LTK, MCF2, PSEN1, LSP1, BMP6, SH3GL3, TRPM3, SPRED1, SMPDL3A, PLTP, GPC3, TPM3, RO60, DLX1, PYDC1, LACTB2, STXBP3, TRIM33, MT-ND3, GATA1, PDZD4, KLK7, IL2, NDUFB1, STATH, RAD51, ST6GAL1, SLC25A41, TMED2, WDR73, NRP2, TPR, IRF8, PHKA2, HELZ2, HAND2, WAS, MIP, GTF3C5, PLCB3, PTDSS1, TNPO3, DPYD, SMARCA5, MLH1, LRIT2, REST, TAPBP, TUBGCP6, PPFIA3, DRC4, NPR3, PTPRD, NDUFA13, SLC25A1, GLT8D1, TAP2, MYD88, VWF, GHRL, ZBTB7B, TUB, NCAN, CYP17A1, TRAPPC12, PNPLA1, SLA, NFKBIA, MSH2, PMS1, MIPEP, FUS, TYMS, RTEL1, ZBTB16, PKP1, SAT2, PSMA1, STX4, COL6A2, PEX11B, THRA, TNS4, MBL2, INTS1, PKLR, HSPG2, SERPINE2, LRRC46, IVL, MAN2B1, PDGFRB, TRPM4, UBE2T, NUBP1, LTF, OTUB2, TOP2A, SMAD4, TOMM40, F9, MSL2, FCGR3A, HSD3B7, VSNL1, NRAS, RB1, SH3PXD2A, NPM1, IMMP1L, TMEM222, FBN1, TRAPPC9, GALK1, MYLIP, VSX2, MT-ND2, TRAF6, MTMR3, STAMBP, NOD1, NPHP4, SNTA1, RASGRF1, SOX13, PLCG2, CTNNA1, GPBP1, DPAGT1, PHF19, TMCO6, MIIP, GIGYF2, RPL37, SLC38A9, NPHP3, NR1H3, NBN, STRADA, F13B, NOS2, FAM135B, SIRT1, MAGI2, DDAH1, PIK3R1, OBI1, INTS5, TSG101, HEXA, RAD50, HSF2, RASSF7, RBFOX2, PRMT3, SCAMP3, UBP1, CHEK2, TMEM256, LRIG3, ZMAT3, HPCAL4, SERPINB6, TMED7, RUNX1, SIRT2, MRPL23, OMA1, MTAP, PRMT8, SDF2L1, MON1A, MIER1, NARF, SPRR3, ODAD1, SRSF5, MAP2K1, PIK3CA, RPGRIP1, FGF2, PEX19, TYK2, RNF41, NOC3L, SERPING1, RIC3, SNAPC3, ZBTB17, STON2, SEPTIN11, PDCD6, PSMD5, TKFC, SKI, HMGB4, KCNN3, FBLN5, WDR35, CXCR5, PACSIN3, PARK7, FKBP2, ZNF337, NELL1, RAPGEF6, TBX21, MAX, MATN3, TLE4, GRM4, POU2F1, HNRNPUL1, ERAP2, STK11, GPNMB, NONO, ZNF621, RNF114, MT-ND4, ZNF592, NEB, RPS24, GLB1, FGFR3, NCR3LG1, HCN3, KIF7, RUNX1T1, MUTYH, MSH6, FZD4, ZNF233, F13A1, ETV6, GBP1, VAMP1, MIA3, TRPC4AP, UGT2B17, PPBP, DCTN1, CTSB, KRAS, PLAT, RCC2, PDK3, ZDHHC17, KCTD15, PTPN11, FGG, KCNH4, STXBP6, NOP56, NHSL3, LILRB2, UGT1A5, KLKB1, KANK2, MT-ND1, PTPN22, UCHL1, COL1A1, KLHL20, EFNA3, NTRK3, TUBGCP4, TLR1, SFRP2, SLC25A17, WNT1, LRATD2, KCNJ11, SFPQ, GNB3, ERG, PALB2, RFX5, MRPL13, RPS19, CTSA, MBD2, SEC11A, SMAD6, MPHOSPH9, POLD1, DYNLRB2, VLDLR, NMBR, FLI1, UGT1A1, GALNS, TFCP2L1, SNRNP70, GRM2, LZTFL1, ITPR3, NFATC3, KRT1, SYT7, RAB11FIP3, TAP1, VCP, TYRP1, RMDN3, MYC, VPS33A, OFD1, MLPH, GLA, LLGL2, UBE4A, LCK, GFI1B, PRIM1, USH1C, SMAD7, IL23R, P3H4, DNAJB6, RP9, TCERG1, GRB10, ZNF212, PRICKLE1, LMAN2, LCA5, SUPT3H, ME3, PYCARD, TCF20, KIT, PPRC1, SCRIB, SSTR2, FMN2, VPS16, TLR3, LPL, RUSC2, DIPK1A, NUP93, UTRN, JAK3, GDNF, CA10, RABL2A, SURF1, PDXDC1, LRP5, HTR4, CIMAP3, PTN, KLK6, PRICKLE2, NDUFS4, SCNN1A, TFF1, SBF2, PEX13, TMBIM6, VASP, IL7R, IL21, INS, SLC38A6, CCDC22, SMARCA4, TLR5, POGLUT1, SYNJ1, RELB, POLE, LDHB, PPARG, GPC6, KLF12, TMEM183A, PRKCD, SENP1, MET, NDUFS8, RET, EPHA2, PEX26, RARA, PPP1R3A, MLH3, PER3, MECOM, PIP4K2B, NCAPD2, H6PD, DHCR24, DYSF, UGT1A9, EML4, PDGFRA, GTF2H3, IL6, SP110, PBX1, FLNA, PER2, GUCY1A2, PUM3, DNAJC27, ZNF611, TRIB2, IL1RN, PLOD1, IL2RA, TRIM27, NUP42, UROD, OSM, SLC5A1, FDFT1, SYT6, PTPMT1, MRS2, FANCE, NF2, TRIM5
Column: MGG3-8-e1456-s001.xlsx-Table_S3-Unnamed_8
Caption: internal control. The primer sequences used in the qRT‐PCR assay are listed in Table **S17**  Table S1‐S18  Click here for additional data file

Genes (430): WDR82, ZEB2, RASGRF1, PIGU, OBSL1, F3, PMS2, ZNF668, FAN1, LDHB, TRAPPC9, NTRK3, FADD, UBP1, PEX12, IPMK, LRIT2, TUBB4B, EGFR, PATL1, RNF41, UGT1A9, MITF, TFF1, PDX1, ZNF398, MC1R, SHC2, MECP2, ICAM5, EPO, POP5, GALT, STXBP6, HS3ST2, ITGB3, PRKCD, SEL1L, SEC61B, HSD3B7, RAD51, PCGF6, KRTAP2-4, FZD7, PARVB, RHAG, TUBB2B, MT-ND5, HTR5A, NELFCD, MASP2, TAPBP, HIGD1A, MTSS1, USH1G, IL6, ETV6, SEC31B, C6, P2RY12, ZFPM2, PROCR, HSPD1, THBS3, LIPT1, UXS1, ETV1, ZNF621, HLA-DRB1, SNAPC1, SOCS1, PPIL3, FBN1, GYS1, CCDC9, OFD1, IL16, STAP1, PDGFRA, STRADB, WNT3A, FZD4, SFMBT1, TMCO6, MT-ND3, PEX6, RPS24, NPM1, COXFA4, SMPDL3A, MALT1, ENSA, TPR, HINFP, VSNL1, KMT2A, SHANK2, TNS1, VPS37A, NPY, TYK2, UGT8, JAK3, C4B, MYB, NCAPD2, UGT1A8, VPS16, OAS3, RAB25, PLOD1, TLR10, SOX6, VAMP1, PIK3CB, PDE2A, IFNG, GP6, VAV3, OPRD1, NRAS, RRN3, PDGFRB, LSAMP, MT-ND4, FANCF, RFT1, NPHP4, RPS26, RPGR, MYOM1, UROS, MAPKAPK2, POU2F1, ZGPAT, MYO5A, TPPP, IL7R, OAZ3, RIN3, CPLX3, ZNF707, RPS29, MRPL48, RPS20, ECM1, SLMAP, MTERF3, SDHC, SEPTIN5, TTLL5, SMARCAD1, UNC119, PDF, KIF7, TLR5, RAD1, TRIM24, MAP2K2, HSPB1, FOXP1, FLI1, PDAP1, NEK8, MLH3, ZBTB17, RABL2B, RAD51C, ITGA2, RNASEH2B, VCP, EFHC1, RNF123, MLX, PRUNE1, NOAZFP, GPC3, PDCD4, GPHN, COL9A3, PIK3CA, SLC16A1, PLCG2, TG, MOXD1, KRAS, GYG1, KIF1B, TDRD15, SGCG, OCA2, OLFM4, POLE, GPATCH4, LCK, NFATC3, PIP5K1A, NTRK1, PRKACG, SLC18A1, NBN, TSC1, PEPD, CTLA4, SIGLEC10, PYDC1, PROC, SYT7, PISD, THOC5, MMP3, HHAT, UBAC1, PALB2, YTHDF1, TAC1, IL2RA, RIT1, NID2, RAD50, SLC2A4, PHKG2, ZBTB7B, MRE11, KLK6, ITIH1, CPNE3, OPTN, ISG15, SNX17, HEATR5B, PEX2, RP9, LOX, RNF114, PRMT8, TRIM33, PSMB4, PTPRG, OPRL1, LTBP2, HTRA1, TMED9, LYST, PPP2R1A, NF2, TRABD, SMAD4, LACTB2, LAT, TRIM9, SAT2, XIAP, TRIML1, MBTPS1, TBX21, ITGAL, MET, HECW1, VEPH1, PLEKHG4, UGGT2, LILRB2, IFI30, SPRED1, PEX14, NECAB2, GSDMB, TLE4, PPARG, SYT6, MMP13, HSPG2, PCGF1, GATA1, COL3A1, UBR1, TNR, VLDLR, ATP5MK, SOX13, PIK3C2B, TNFAIP3, SIN3B, DAP3, NUPR1, EFNA4, RPS13, RARA, PLCL2, MSH2, GBA1, TMBIM6, WNT9B, IL2RB, CHRNA1, NUMBL, BMPER, XRCC2, RET, PPP1R8, PNPLA3, UTP4, WIPF1, MYO1B, TPRKB, GRM4, INTS1, PTPN2, SFRP2, PPOX, TRIM5, KANK2, STAT4, TCTN1, RAB13, FGF12, TSHZ3, MSH6, NABP2, NCR3LG1, COL6A3, MYOC, GPR108, IL21, PTPN22, TAP2, SLC25A21, TUBGCP6, ULK3, MAP3K14, RFC2, HOMER2, DRC4, REV3L, MANEA, TNNI3, FIP1L1, ERLIN2, SURF1, RUNX1T1, TENM3, LZTS1, PLTP, PSRC1, DYSF, MATN3, NDUFS8, RPGRIP1, HNRNPA1, GPNMB, MPRIP, QRSL1, SMARCB1, UGT1A1, PYCR3, GIP, SP110, NARF, SF1, RDH11, RTEL1, NDUFV3, GFI1B, P3H4, PRTFDC1, TREX1, NOL3, SLC41A3, TGFBR1, SULT2B1, DNM2, MLH1, DRC5, PER3, PDE10A, FGB, FUS, MT-ND2, NAA10, LPL, STAT2, EAF2, STRADA, PTEN, HCN1, PLXNB2, RAB35, NUBP1, RELL2, ERAP2, SMIM3, MT-ND1, PEX3, STX1B, GRM8, SLC6A3, TNS4, KRT34, URI1, PTPRC, SCAMP3, GALK1, TP63, GNGT1, NMNAT1, VSIG2, TYMS, POLD1, MUTYH, MRPL39, PMS1, GJA1, NDUFV1, GMPPB, CALCOCO1, GCNT2, SERBP1, PTGFRN, MNAT1, SPSB4, SPHK2, SNRNP200, LZTFL1, FGA, NDFIP2, TGOLN2, FGFR1, FGG, STX1A
Column: MGG3-8-e1456-s001.xlsx-Table_S3-Unnamed_9
Caption: internal control. The primer sequences used in the qRT‐PCR assay are listed in Table **S17**  Table S1‐S18  Click here for additional data file

Genes (341): STX1B, HTRA1, PLAGL1, REST, SCN5A, CRYAB, GATA1, SMPDL3A, RAPSN, RBM33, YIPF2, KALRN, FBN1, MTMR9, HHAT, LIME1, SLC9B2, NCAM2, SURF4, HRG, SUSD3, PEX16, POM121, MT-ND1, NUMBL, DLL3, SOCS2, MT-ND6, PTPRC, RABL2A, KCNH4, PTEN, RNH1, PPP1R37, TOR1B, HLA-B, MRPL23, GATA2, RPGR, SS18L1, PANK4, PEX5, SPANXN3, OLFM4, KCNN3, OPRD1, HSPD1, POU6F1, SGSM2, NBN, SPIRE2, TRIM5, STAT2, HIGD1A, VCAN, FANCG, IGSF10, ELP6, TAPBP, MTCL1, MAP3K14, UROD, PTPN22, NDUFV1, MRE11, KAT5, TOR1A, RAB27A, WAS, GLB1, SSTR3, KIF7, PPRC1, TRAF3, MTFR2, MED1, NELFCD, SMARCD3, RBFOX1, MAGI3, IKBKG, KRT1, HCN3, PLCE1, SUMO3, DYSF, MITF, RGS19, TNNT1, GLT8D1, THBS3, PYDC2, NABP2, LMNA, PDE3B, TRIB2, DYNC2I1, EPOR, RPGRIP1, ZNF408, RDH11, ENTPD5, RP9, HSPG2, PPP2R5B, MBTPS1, LRRC46, PLXNB3, SNRPD3, VIP, PDGFB, ZGPAT, FLNC, TNNC2, MNT, MRPL36, PTPN1, FGG, FGFR1, ZKSCAN5, GLA, PDZD4, VLDLR, PALB2, TCTN1, SNAPC1, LZTFL1, OPA1, GYS1, YY1AP1, NTRK1, TMTC3, TRIM27, MUTYH, SMARCE1, FN1, CFL2, FCGR3A, PEX13, TBC1D22B, PMS1, RBFOX2, EML4, TBX21, COPA, TUB, MT-ND5, SOCS1, SP5, MMP9, ZBTB7B, NAMPT, PALLD, TGFBR2, SFTPB, THPO, MSH4, TERF2IP, SMPD3, SMAD7, PEX10, GALNS, RET, GBE1, SSTR2, IKZF1, NAT2, ELL, NDUFV2, F5, MT-ND3, RAF1, HYOU1, UBE2T, MLANA, UCHL5, KIF1B, RAB2B, RPS7, HSPB1, SF3B1, TFE3, PUSL1, IL2RA, TOP3B, MOB1A, TRIM29, RPS26, MT-ND4, SLC25A1, SLC41A3, NTRK2, PDGFRB, KAT6A, LDLR, RASGRF1, MSH2, ZZEF1, RASEF, TNS4, USP53, MAP4K4, P2RX4, TG, NTRK3, MLX, MMP25, PLCD3, NPM1, SMURF2, HOMER3, POLD1, CRYBG3, LHB, PCGF6, RAD51C, BMPR1A, SERPING1, GPT, RFT1, TSPAN14, TUBB2B, URI1, GDNF, RAD51, SLC16A1, TLR1, PSMD4, NUPR1, NCAPD2, EGFR, IMMP1L, FUS, JAK3, PPARG, TUBD1, WNT4, KBTBD4, RAD21, C7, KIT, PATL1, SURF1, PRTFDC1, HTR5A, RNF123, EPHA2, TSPYL1, NPY1R, SMAD4, TFG, PRNP, MASP2, UPF2, LCK, SMARCB1, MRPL4, TGOLN2, STRN4, SEC61B, NCK2, LIPT1, PVR, ETV6, TTLL5, SEC11A, MSH6, TGFBI, OVCA2, TMEM126B, RASGRP1, MT-ND2, RUNX1, PMS2, RAD51D, HECW1, GYS2, SBF2, PNPLA3, NFATC3, GH1, RASGRP2, UGT1A9, RCC2, TRMT112, LEP, KCNJ2, DTX3, UXS1, IQGAP2, MLH3, IGHMBP2, STAT5B, FIP1L1, WWOX, MTERF3, IL2RB, NRP2, TRPC4AP, FGB, PEX26, MMP13, PDF, ZNF655, PVRIG, CFHR3, PDGFRA, PMPCA, NDFIP2, YTHDF1, MANEA, TMEM256, TKT, RPS28, PTPMT1, POLE, HSPB3, MYO1B, LACTB2, TNIP1, PINK1, TOMM40, LAMB2, SAT2, C6, PFN1, FOS, MATN3, COMP, NRAS, RPS20, KLK7, NMBR, CCL19, PPP1R15B, PLEKHA7, UNC119, STARD9, SFMBT1, PAPSS2, VAMP1
Column: MGG3-8-e1456-s001.xlsx-Table_S3-Unnamed_10
Caption: internal control. The primer sequences used in the qRT‐PCR assay are listed in Table **S17**  Table S1‐S18  Click here for additional data file

Genes (297): POM121, MAP3K14, SBF2, FANCI, CCRL2, SKI, NONO, SURF1, PSMB10, SUOX, VPS51, PRKACA, PPP1R13B, NTRK1, PACS2, NDUFB8, PEX10, RCC2, MYBPC1, SLC39A11, RBBP8, SDHA, PSTPIP1, LAMB2, FCHO1, GATA1, KRAS, IPO13, MSH4, FGG, MIER1, LIPT1, PDGFRB, HNRNPA1, PCGF1, TSPYL1, ITPRIP, RAD51D, IMMP1L, CNTN1, TFG, WNK1, TNS1, POC1B, SOX13, SELENON, SERPING1, IGHMBP2, IRF8, FTH1, UFD1, MT-ND3, THBS3, TTLL7, RPGR, RGS2, SLC25A25, SIDT2, RELB, GMPPB, WDR19, THOC5, TSC1, TUBD1, KRT17, PIK3CA, FIP1L1, PSMG1, LPL, PEX19, THPO, TTLL5, MMP9, LCK, SDC1, NFIX, TTYH3, SERBP1, MT-ND1, PNKD, SNX17, ZNF394, MT-ND2, PTPN22, PATL1, MT-ND6, LMNB2, UQCC1, TPR, FH, VKORC1, MSH6, STK17B, SRSF9, SOCS1, NDUFA2, WAS, MRE11, CPNE1, PEX6, UBQLN4, RAD51C, NBN, UROS, PRKCD, RELL2, POLA2, RUNX1T1, NDUFA10, VAV3, RHBG, PEX14, HSPB3, MMP3, GALT, SIRT3, HSPB8, TUBB4B, LIME1, KIT, TGFBR2, TAMM41, TCF3, PPARG, RAB2B, SKIC3, F7, ZNRD2, FAN1, COP1, MT-ND4, TERF2IP, LRIT2, WT1, SURF4, MSH2, DDR2, NAPRT, RASGRF1, UGT1A1, SPRR3, OMA1, TSPYL4, TBC1D23, P2RX4, TYK2, TRABD, PSEN1, TARDBP, MYC, KLF12, MYLIP, MLX, GBA1, RBFOX1, TRPM4, PAPOLG, TFE3, ZNF23, TJP1, TREX1, HSPG2, PRKAR1A, MED19, KCTD15, SUSD3, EPSTI1, RASGRP1, MIF, MNT, MMP13, TSTD1, KLHL41, STMN3, RAD1, F11R, IQGAP2, PPP6R2, GLB1, HS3ST2, TSSK6, SCN5A, PEX3, PDGFRA, CFHR4, RET, TOR3A, IL12A, KIF1B, WIPF1, TFEB, LIG4, NOS1, DES, C8A, NEUROD1, PALB2, RFC2, RPL41, ENPP1, NRIP3, RND1, SMAD4, NTRK3, RBM12, KRT14, PCK1, NAT2, MYD88, NCAPD2, PTPN11, STK36, MUTYH, MT-ND5, TRIM29, TRIM33, PMS1, ZNF783, RAD50, ITGA7, LRP5, HMGA2, NPY, SIGLEC10, TRIM27, TNS4, SMARCE1, SUMO3, RBL2, LTBP2, ERLIN2, TRIM24, TSPAN14, NRXN3, TP53, STC2, RPS29, TOR1B, RABL2B, FOS, LPA, RNF14, WDR82, OPRL1, RIT1, GATA2, ETNK1, C7, STAT2, MRPL36, TTC28, TRIB2, PKLR, GUCY1A2, PMS2, GHR, CAPN5, SSTR5, RBFOX3, PTPRC, POLD1, SLC11A2, PKIG, NRAS, NDUFV2, PTPRD, TGFBI, HMBS, ETV6, REEP6, ITGB3, RB1, RPS28, THG1L, WIPF2, SI, DAPK1, RIN3, LEPR, TBCA, HOXD13, POLE, GSDMB, KCNA5, CRACD, TAGLN, KAT6A, PHLPP2, RPGRIP1, MBTPS1, TNNI3, ITGA2, CRIPTO, NCK2, KCNH4, HNRNPH1, PRNP
Column: MGG3-8-e1456-s001.xlsx-Table_S3-Unnamed_11
Caption: internal control. The primer sequences used in the qRT‐PCR assay are listed in Table **S17**  Table S1‐S18  Click here for additional data file

Genes (254): IL16, TPR, TTLL5, RAF1, MUTYH, PTPRC, SDHA, SEH1L, HSPD1, POLE, GBE1, FBLN1, MT-ND2, SBF2, ITPRIP, PACSIN3, TET2, PEX16, GFRA1, PRNP, TGFBR1, SORBS2, YOD1, GATAD2A, NPR2, TAMM41, PYGM, PAX3, GPC3, UROD, ZNF136, RBL2, TAGLN3, PDGFRA, MRE11, NFATC3, NPM1, TYK2, SFRP4, SLTM, MT-ND6, TP53, KLK7, NADSYN1, KLRD1, LIME1, TFE3, RASGRF1, OPA1, PLS3, SP5, MATN3, MT-ND4, PIK3CA, RGS19, LPL, ZEB2, RPGRIP1, PITX2, UHRF2, SURF6, PLTP, SNRPD3, VSNL1, MNT, RNF41, NCOA4, PPM1D, ITGB3, TOR3A, TMCO6, LRIT2, GHRL, RAD50, PIGM, PMS2, WIPF1, SNIP1, RHOJ, MSH4, ORM1, RPL37, SGCZ, EXOC2, RUNX1, NPR1, PITPNM2, NUP42, H3C14, HLA-DQA1, PIK3CD, PALB2, CIMAP3, RTN3, DHFR, PPM1A, TICAM1, NDUFA10, SNX27, ISG15, TTN, NFKBIA, TKT, MYC, PDGFRB, FHL1, SFMBT1, GOLPH3L, TCP11L1, PTEN, HABP2, UBQLN4, NTRK3, HSPB8, PSD3, OGDHL, IL12B, PDX1, MMP9, PLSCR4, MITF, TXNDC11, PLA2G3, MAP4K4, LMNA, KLHL41, TFEB, SMC1A, USP3, KALRN, REST, NDUFA2, MC1R, RYR1, PSEN1, MRPL36, P2RX4, ZPBP2, UQCRC1, KIT, WNT4, UBQLN2, MC3R, RAD51D, SLC39A11, POLN, ZNF696, CFHR5, PBK, FLI1, NDUFA12, FLNA, TBC1D23, SMARCB1, C8A, MT-ND5, RET, RASEF, CHRDL2, MT-ND3, HYOU1, RPS6KL1, NAPRT, SAT2, UCHL5, UGT8, MET, XIAP, STX1A, SLC11A2, PLCE1, PEX7, RPL41, ZBTB16, TNFRSF6B, ITGA8, PTPRG, PYGB, IGHMBP2, RPS29, ULK4, NDUFB1, MLH1, WNK1, RB1, ROR1, GYG1, PCGF6, CD226, PEX5, SPRR3, TKFC, PCK2, NPY1R, LDB3, TRIB1, TRIM9, PMS1, VPS51, MED24, SLC27A6, COL12A1, NBN, NEUROD4, NCAPD2, PTPN22, POU2F3, LAS1L, TERF2IP, CXCR4, MYD88, ITGA2, PRKAR1A, FGA, ST7, TSPYL4, MIIP, YTHDF1, TNNT1, MSH6, ZAP70, WDR82, RINT1, SIRT3, DGKD, PTCD1, SNTA1, WNT7A, TMC5, TRIM27, C8B, KAT6A, SFPQ, THOC5, SLC38A6, NDP, MOB1A, USP53, VIP, UNC45A, GATA1, RBBP8, ZBTB7B, FASLG, TOMM40, TAGLN, RPS7, RAD1, STAT5B, PEX2, SNTB1, PSRC1, FANCL, NDUFS3
Column: MGG3-8-e1456-s001.xlsx-Table_S3-Unnamed_12
Caption: internal control. The primer sequences used in the qRT‐PCR assay are listed in Table **S17**  Table S1‐S18  Click here for additional data file

Genes (227): GDNF, RHOJ, TRIM5, SNTB1, PRDM9, TNFSF14, TBCD, PREX2, PEX19, SH2B1, SAT2, SOCS2, GLB1, SMAD4, RPP25L, PTPRC, SPARC, PMS1, PTPN22, TKT, URI1, STK32C, RTEL1, SPOCK1, MET, TXNDC11, SVIP, RER1, RND1, MMP13, DMD, PHYH, TRIM33, GPI, KALRN, RFX3, NECAB2, SKOR2, TES, SBF2, NEBL, NUMBL, GPATCH4, H4C14, XIAP, SURF4, TSSK6, WBP2NL, MBTPS1, REV3L, MT-ND3, TRIM21, SPZ1, LMNB2, RAB3IL1, UROS, RAD51B, HMBS, MT-ND4, ZPBP2, SFPQ, SURF1, NFKBIA, RAG1, LRP1, TLR3, GPR108, RB1, ZBTB16, OPRM1, ZAP70, RPS7, TKFC, ITCH, TFE3, NAT2, LAS1L, PATL1, PIK3CD, RDH11, TBCA, TIAM1, ZG16B, RPS6KL1, NHERF1, FANCM, PTPN11, TTLL5, MITF, GCNT2, IL12RB2, MSH6, HGFAC, SIRT3, NDP, POC1A, C8B, KIT, TOMM40, ZCCHC7, POC1B, NONO, RPS25, ITM2B, VPS37C, PJA2, PEX6, CYBB, NAT1, NDUFS1, ITGB6, MSTN, PRKACA, PSAP, SMARCE1, C9, MC1R, PLAU, PVR, HHAT, ZNF20, RAB11FIP3, SARS2, NDUFA13, ZNF23, RET, FUS, REST, MRE11, POU6F1, SH2B3, PMS2, FGB, RASGRF1, SERPINA1, FBLN1, TFG, MT-ND5, POMP, SNTG1, UPK3A, ITK, MICALL1, PMEL, PDGFRB, NEUROD1, LAGE3, TGFBR1, MIER1, RAD50, TFEB, NCOA4, POLE, TRPC4, VCP, TRPV4, ZNF136, MAPT, SPRN, SLC23A3, UBXN1, PEX26, NTRK3, PML, SUPT3H, PDGFRA, PSEN1, ITIH1, PKLR, SMARCA4, VWF, PEX10, PAX7, RAD51, NCAPD2, SHH, MYD88, NDUFA12, COL6A3, MT-ND6, SMC3, RMDN3, LAMB2, PF4, OFD1, PLTP, SDHB, GRHL1, PITPNM2, DMRT3, KAT6A, PIP4K2B, RAPGEFL1, POU2F3, LDLR, KHDC4, GYS1, CD9, RIT1, TRRAP, GJD2, SYNE1, FLNA, NPM1, MLH3, MC4R, NDUFA10, TDRD15, SCYL1, PPP1R3B, RBFOX1, NR1I3, TRMT6, NPDC1, FBN1, PRIM1, TGFBR2, SLC27A6, TPR, MATR3, SIGLEC10, TRIAP1, PPP1R13L, PRKAR1A, YTHDC1, DENND6A, TTLL7
Column: MGG3-8-e1456-s001.xlsx-Table_S3-Unnamed_13
Caption: internal control. The primer sequences used in the qRT‐PCR assay are listed in Table **S17**  Table S1‐S18  Click here for additional data file

Paper: PMC7549611 (part 3 of 7)
